Paper: PMC6401094 (part 2 of 3)
Source: Rummagene, which extracts columns of genes from supplementary tables. Genes are given as human symbols even where the study used another organism, and not in the table's order.

Column: 41467_2019_9024_MOESM6_ESM.xlsx-Fig_2d-Unnamed_15
Caption: the PRIDE40 partner repository with the dataset identifier PXD009994. The source data underlying Figs. **1a**  Source Data
Genes (2289): AGPS UPP1 PSTPIP2 TRA2A PUM3 FKBP5 TMPO PKM MRPL38 RIMOC1 MRPS7 TCEAL1 MRPS27 MRPS22 COPB2 TCEA1 NUMA1 TARS1 TPM2 NDUFV2 DNAJC3 PIP4K2C CBFB SNX27 FLOT1 SLC25A24 NDUFS2 POLR2H DCTN2 VPS35 MTA2 TPR ADA COA6 CCDC6 UBE2E1 DBNL EDF1 ANXA7 EIF2AK2 ERGIC1 SCCPDH USP5 RPL32 CAP1 PML PHAX PPP1R11 HDGF MRPL9 CHAMP1 LYRM7 MED6 PFKFB2 FAHD1 MCAM TRRAP DBN1 SF3B2 MAP2K1 RALY EIF4H MCM5 PSMD2 LMAN2 GRHPR HSPA2 NMI HNRNPA2B1 AAMDC RABEPK TAX1BP1 CASP3 RDH10 TXNRD2 PHB1 PRPF19 DDX24 ATPAF1 PRDX1 VPS11 HLTF NUDCD2 NUP88 CHCHD3 GSTM3 PPP1R10 SET BLMH CDC40 COMMD4 TXNRD1 SNX1 RTRAF PARP1 CHMP1B RPL35A SMARCA2 FASN ALDH6A1 HAGH ARHGDIA ATP5F1A CPNE1 EIF3M LARS1 ANXA11 DIAPH1 DDX23 C17orf75 ADSL XPNPEP1 PC PHC3 API5 UBE2V1 HNRNPDL SUCLA2 SMC3 GCC2 BCLAF1 METTL1 RBM25 DNAJA1 MRPS18B RPS27 DCUN1D1 CAND1 CLPX ACAA1 GRB2 HSPA8 DDAH2 GNE MYO1E HEATR5A TERF2IP ABCD1 CGN ROCK2 WDR70 CCT3 MGST3 CYB5B ME1 ATP5PO EIF2B5 ERCC6L HIBADH UHRF1 GTF2F1 SNRPC YTHDC1 NDUFA8 MTHFD1 SEC22B PRDX5 ATF4 SENP1 POGZ DCK BAZ1B CMAS BIN1 SCFD1 GALK2 HP1BP3 MAPK14 NKRF PRKCSH EEF2 PGAM1 SFPQ CHP1 UBA2 ACO1 KHDRBS3 GSTO1 PDAP1 ALDH1L2 MAD2L1 ARCN1 RTF1 JARID2 SNX18 RTN4IP1 TMEM214 LSM14A ATP6V1B2 RARS1 CTNNBL1 SCP2 TDRD7 ZPR1 PPP2R5C CAD EBNA1BP2 DDX46 GPATCH8 KYAT3 GAPDH NOP14 EPB41L1 TARBP2 OLA1 SEC24B HSPA14 DDX56 HLA-A MYL6 LTA4H ATP11A MKI67 HADH PGAM5 ATP13A1 LASP1 HNRNPH1 ABCF2 IGF2BP2 ANXA4 MTPAP MTX2 RAD21 EXOC8 EEF1B2 RPS20 SRRT NUP85 ORC3 EPHA2 DDX10 TFIP11 RAD23A LRRC47 FLII GLOD4 RPS8 PSMB3 KTN1 SNRNP40 MIMS1 WDR44 SMAD4 KPNA2 LETM1 SCRIB SDHA UBE2I CTR9 SEC24A NDUFAF2 PA2G4 VCL THYN1 LRRC8E DLD MAP4 FBXO2 DUS3L CARS2 IPO7 RPS6KA1 FAM3C UBFD1 AGK RPL27 KPNA4 ACADM LSM7 SRP9 RNH1 MOSPD2 TES CPOX NIPSNAP3A TUBB UBE2N HACL1 CCT7 DYNC1H1 PAPSS1 PRMT1 LMAN1 PSME2 RAB21 ATP5F1B SUMO1 GLDC VBP1 CUL4B ZC3H15 HSPA5 SUPT5H CEBPZ RBM39 LPP TPM3 RPS27L PSMB10 NT5C2 TXLNG HMGN4 ENSA INTS4 VDAC1 LIG3 LTN1 RPS3A PTMA NACC1 HMGB2 EEIG2 ALDH1B1 TIGAR HSP90AB1 EIF4G3 COPG2 CRYZ ALYREF RPL8 FIBP CISD2 GANAB TBC1D2 THUMPD1 MRPL30 PSMA5 ELOB HNRNPR BCKDK BIN3 POLB YME1L1 GCSH ATP5MG RPL24 WBP11 SNRNP200 RHOC HNRNPUL1 MPST LYSMD2 SSRP1 PLAA ANKFY1 PRPF8 RAP1GDS1 RPL22 PGRMC1 TSG101 LACTB2 SIN3A SSB CFL1 DNAJB11 COQ9 ITGB1 STAT3 SNRPA MAD1L1 PREP RAI14 UBE4B MYO1C POLR1A HBS1L CCT5 GLG1 EXOC2 FAM120A ESYT2 PTRH2 EIPR1 ACSF2 DIAPH3 LZIC TACC2 H1-2 SDHAF2 SDHB LARP7 ATP5PD VPS4A NCEH1 RPL23 OARD1 FAU MRPL35 PRKCI FAS FHL1 ARPC2 RNASEH2B SFN DDX6 GCN1 NAPG TMSB10 PPP1R8 WDR48 AKAP12 ATIC HNRNPD ARPC5L ELOF1 KIF2A POP1 SRPRA CHLSN COTL1 ZC3H18 HMGB3 MRS2 C19orf53 WDR35 NME3 SCYL2 SF3B6 HSPD1 HNRNPAB NSUN2 BOLA3 PSMG3 PFKM LNPEP PSMD1 CENPN DCAF13 PUS1 CKMT1A ATP2A2 NARS1 VIRMA ACOT7 EXOSC8 GOT2 ATP5F1E COPB1 OAT GTF3C3 AKAP9 ADCY9 KIF5B SMC6 MYO1B CPSF4 SLK PAFAH1B1 SART1 PAPOLA DDX17 YTHDC2 RPAP3 CBX3 LLPH TXN2 ERC1 HMGA1 NUDC PHF6 PGM1 SPTAN1 KNTC1 CCDC124 CARHSP1 NAA50 PNISR TPD52 CTSH DNMT1 ATP2B4 MMGT1 SACM1L BLVRB CTSD KARS1 FKBP4 HACD3 DNAJC8 POLA1 TSR2 TAOK1 RTN4 PKP2 ZNF512 SNX2 UGDH NUCLEOLIN TXNDC5 ESD CLTA PABPC1 CTTN CLINT1 SLC4A7 ADRM1 DDX21 TMEM63B EMC1 TSLIG3B UQCRC2 CELF2 SMARCC1 ELAVL1 UNC45A LCMT1 H1-4 ZMAT2 ERLIN1 RANBP2 ARID4B S100A6 RPLP0 MCAT STX4 DAAM1 C1QBP HNRNPF SRP54 PDIA4 SMG9 DDX39B SURF6 RPS23 DYNC1LI2 DTYMK RAB3GAP1 HEATR1 PCBP1 AFG3L2 PSMD11 PARK7 UAP1 ALDOA OMA1 PGM3 ATP5MK CORO1C PDS5A AHNAK RPS13 TALDO1 AP5Z1 VPS53 MDC1 RARS2 CUL4A HMGCL TSLIG3A ARPC5 HERC4 UROD DECR2 SMC5 HMBS ECH1 EDC4 TTC4 LRRFIP1 GRPEL1 ARPC4 SMARCE1 DPH5 PEX19 DDX19A RPS14 PLCB3 UBE2M ANXA6 TXNDC17 WDR11 SLC30A9 SRSF3 PSMA7 TM9SF2 UBE2V2 SMC2 PSMD4 SUCLG1 GTF3C4 CACYBP SEC23IP WDR13 NUF2 GOPC ATP1A1 QNG1 HIBCH NLN EIF2B1 RPL29 ETF1 SSBP1 HINT1 RRP8 EIF2B2 GABPB2 RBM34 RACK1 SMARCA4 EMG1 GNPDA1 LSM4 PIP5K1A SLC1A5 RSF1 CDK9 RANBP10 EARS2 CAPZB PDHA1 PFDN1 FLNA RPA2 PIK3C3 GPD2 CCDC51 ERCC3 SAFB PRRC2A MYO9B STK26 ANAPC1 CHMP2A WASL ACP1 ITPA BCAR3 KDM3B CPNE3 NFYC SEC13 PTPN11 SAMHD1 RAPH1 RDX RPL3 SLC38A1 ECI2 SLTM DMAP1 SMAD2 LDHA ACIN1 RRM1 DARS1 FERMT2 TTC33 UBA1 ILKAP FHL2 LRRC8D ADAR SH3BP4 INTS7 TFAM MYH10 TIMM44 NAA10 CENPV HCFC1 PDIA3 MDH2 MNAT1 RNF113A PRPF6 GOLGA2 DNPH1 ABCF3 VIPAS39 PGM2 NAT10 PPA1 AP1G1 SERPINB6 ADI1 GINS4 CDK5 ZC2HC1A RFC1 ERH ARPC1B AIDA NDUFA2 RAD23B TOMM34 DAP ERI3 MCUB ATG16L1 ETFA FARSA KIF4A ACAD11 ITPKA NOL6 PODXL AKAP17A LSM2 PPP2R2D RFC4 ASCC3 RAE1 SF3A1 CHD4 TMTC3 RPL34 BANF1 SEC63 RBM26 MAT2A DDX39A SDAD1 LAS1L ATP1B3 RPS25 PSPC1 ERP29 ADNP RSL1D1 GPI NUP93 UBE2K PPP2R5E PFKL PTBP1 CDC23 CAT ACLY AHSA1 PEX3 AFG2A CTDP1 NUP155 ITPR3 HDLBP POLR1B GTF2I PSMD12 PSMB1 NONO DHX36 PRKDC DLAT SHTN1 TUFM RPL31 OGA RPL12 FH IST1 RRS1 METTL5 YIF1A HDHD2 ERI1 CDC123 ZFAND1 CD2AP NR3C1 GNPNAT1 CRABP2 HK1 TOP2B DCXR ANAPC10 MSLN PHF5A NAXE DHX15 ZC3H14 SNW1 ARHGEF2 HKDC1 RPA1 MCM7 ATP6V1C1 OPA1 CSTF1 G3BP1 TOMM5 ADH5 GDI2 IMMT PSMC4 GATD3 CAPG CWF19L2 SH2D4A DNAJC7 NUCKS1 IDH2 ITPR2 LMNB1 SH3GL2 RAB11B PPID SORBS3 THOP1 SERBP1 DNAJC17 DHRS7 ACAD9 ASMTL AGPAT5 CPSF3 GNG12 HSDL2 CTDSPL2 ZC3H7A ARHGAP1 RAB1A DYNLL1 PARN HYOU1 UFL1 KRT18 CLPTM1 GGCX EPS15L1 PI4KA IFRD1 TOR1AIP1 UBLCP1 EIF3A COMMD10 RPA3 CDK2 GFPT1 SORD COPS5 RPS4X DDB1 CDKN2AIP IPO8 PGLS KIF2C SARNP MSN RUVBL1 ATP2B1 ILF3 CLPB EEF1G ZC3HAV1 UQCRC1 NIPSNAP1 ISOC1 ING1 CKAP5 BTF3 ATP1B1 ACO2 DPM1 PTGES3 LUC7L3 HNRNPA1 LIMA1 COX5A PSMD3 RPS16 AK2 SAE1 RPS18 CCT2 PPIF SH3KBP1 RPS2 SRSF9 SF3A3 EIF1B IMPDH2 RTN3 PRDX3 RGS10 NARS2 SAAL1 ODR4 RRP1B TPM1 BAIAP2L1 EIF2S2 TLE3 DAB2 BRIX1 METTL3 YARS1 PSMB5 NUP205 CAPNS1 PLRG1 LUZP1 SRP14 NVL LDHB FASTKD1 SYMPK SLC25A5 RPL37 DNM1L NHP2 AHCYL1 SMARCA1 TIPRL RPL35 PFN1 ZW10 TLE5 PRKRIP1 TBC1D13 WARS1 ELOVL1 UBXN1 NOL8 CNNM3 CPM MRPS35 RIF1 HSP90B1 ARHGAP45 LIN7C TOP1 PLIN3 FEN1 VTI1B MYH9 PRP4K ABHD14B TFRC TRIM28 NUDT9 FAM50A ATXN10 DIMT1 GBF1 RRP12 GMFB SH3PXD2B VCP GNL2 CGAS SERPINB1 GABPA AP2B1 PHIP FECH SRSF11 TACO1 HUWE1 VAPB CALR TEX10 MCM3 RDH11 S100P LBR NOP2 CCNT1 MATR3 DAZAP1 RBM15 FSCN1 COPZ1 USP14 RCC2 NDUFS4 NOP53 LAP3 ADARB1 ACOX1 ZRANB2 MCM4 PSME3IP1 CD55 NAP1L4 CLIP1 ANAPC7 TRIP11 CSE1L HSCB MFN1 MDH1 BRK1 CCDC22 HEXIM1 CTH PHGDH H1-10 MFAP1 UBA52 NDUFA9 ACAT1 EMC6 GGCT FUBP1 GOLGA7 EIF3K H1-5 EIF3J MRPS5 NPLOC4 CREBBP SNRPG SDF2L1 PPME1 RPL15 TXLNA RSL24D1 CDK5RAP3 TOP2A TST PLXNB2 DNAJB4 UBR7 RBM27 AFDN PBK REXO4 STIP1 ALCAM ACTR2 PARVA RPL7L1 S100A11 CLASP2 MAPKAPK3 SLC27A2 ACTR3 COASY GLS NHEJ1 ZC3HC1 NUP210 PAF1 EHHADH HNRNPK NSF YWHAE MTHFS HSD17B4 ANP32E UTP20 EFHD2 RO60 UTP4 EPHX1 NDUFC2 PLCG1 SMOC1 CUL2 NCBP1 ATP5IF1 XPO5 TP53I3 ATP5F1C NEXN EIF4A3 HOOK1 ESYT1 RAB13 MLKL ZNF622 C9orf78 MTRR RPS6 UFC1 MCM6 SMCHD1 EIF3B TRIAP1 ZCCHC8 NAA15 ROCK1 TRMT6 GFM1 CAPN2 MTHFD2 SEPHS2 CLPP CYP20A1 SNRPA1 RRP1 EXOC3 GORASP2 WASHC5 EIF4B ATP6V0D1 ANKRD17 MRPL28 RNF20 CFAP298 GSR PGP SAMD9 NSFL1C SDHAF4 EPB41L2 IGF1R HMOX2 RBM14 CNN2 FMR1 RPL5 STAT6 CPSF6 PSAP AK3 SETD3 COX17 PSMD13 ANXA1 EIF2AK4 IGF2BP3 GTF2H2 CELF1 LSM6 IKBIP ZC3HAV1L CDC5L SRPRB NFKB2 PSMD10 ABCF1 CNOT1 TLN1 P4HA1 FUS RFC3 ZNF326 DNAJB12 PPIL1 PHKA1 IDE RPE LIMCH1 FTH1 TPP2 SRPK2 ATP6V1A NPM1 EIF4A1 MRRF CHMP4A EWSR1 RPL7A SART3 ILF2 SKIC3 MTREX CLUH TPT1 RPL10 PPIP5K2 TXNL1 GCLM XRN2 MAP7 AP1B1 MYCBP PCNP CFDP1 L2HGDH MSH2 GNPAT CDC73 AGO2 ARIH1 INTS12 STRAP TM9SF4 SMARCA5 CNDP2 S100A16 MRPS10 VPS29 CBR1 AK4 CTPS1 CSTF2 CAPRIN1 RFC2 CHMP4B MTMR12 PPL PRKCA PPP2R1A WAPL IMP4 LRBA PPHLN1 FLYWCH2 RPL4 TPX2 ABRAXAS1 RPS3 ENO1 MCTS1 PRDX4 RACGAP1 PCBD2 SYNCRIP HDHD5 ATP5PF FKBP8 NAMPT ACOT13 ZNF207 GGH DECR1 RNF40 TRIM25 PGK1 TRMT10C GIGYF2 DSTN TCERG1 CRNKL1 TBCB ARHGAP18 PCID2 TPD52L1 ASS1 FASTKD5 FARS2 H1-0 PYM1 RPL13A PRMT5 SNRPB RFC5 EIF3I RPS11 RPL9 CCAR2 NOP10 CSNK2A2 IDI1 ITGA3 ETHE1 PSMC3 RWDD1 MIA3 HSPB1 RPF2 STXBP2 SNU13 CAPZA1 BLVRA SLC25A6 THRAP3 PRPF38B HDGFL2 BUB3 SAR1A NOP58 TBC1D5 ILK PMPCB POLR3H PSMD6 PDXK ZYX IDH1 TPI1 EXOC5 RHOB PSMC2 EXOSC9 WDR1 DEK PSMA3 RRP9 OAS3 UMPS NPEPPS CLASRP TARDBP AIF1L FDPS CAVIN1 SLC25A13 SNRPD1 ETFB SRSF1 NFIA SF3B1 GCA NDUFS1 MTDH STX17 MRPL12 KPNB1 SOD2 SASS6 HSPBP1 DBR1 HMGN3 ALDH4A1 GALNT2 NUP50 UTP14A GCLC DYNC1I2 DNAJC11 PYGL BMS1 GUK1 SQOR RPS6KA3 CHERP NGDN DHX9 TSLIG2 TMED10 TWF2 DUT RANBP1 AHCY FSAF1 NOP56 CCT8 SREK1IP1 LONP1 DPP3 PSME4 PRPF4 CALCOCO1 DCPS SH3GLB1 UBE2E2 RRBP1 SBDS CLTC COPS2 GPD1L PABPN1 PLEKHA6 TATDN1 TRIM29 LRWD1 GLB1 USP39 TRAPPC8 ANAPC2 HSP90AA1 SRP68 WDR3 RAB12 EIF3F MOV10 QKI MRPL19 KIN PMM2 LARP1 EIF4G1 DOCK5 GSTK1 AGA SNRNP70 GMPS PSAT1 YY1 GDAP1 POLA2 MANF NCKAP1 CALU ECI1 KLC1 CARM1 NDUFV1 SON TTF2 PTGES2 RHOA OSTC MKNK1 PRKAR2A DNAJB1 GLUL CAST GPATCH4 XRCC6 SWAP70 MYBBP1A PYGB HSPA9 PDHB KNOP1 PNPT1 CKB WDR5 NOP16 GLE1 ZFC3H1 NEMF HDAC1 UBE2Z TRIP12 NELFB ACACA ARPC3 PREPL ATXN2L POLD1 ANXA3 NUTF2 PLPBP SYAP1 NUP98 COMMD6 CPNE2 AAR2 DYNC1LI1 IDH3B NDUFS5 LRPAP1 CDK7 AUH XPOT EIF2S1 CCNB1 PITPNA SMC4 MSH6 GTF2H1 ABCE1 HEATR3 ACAT2 HMGN5 SYNE2 CCDC86 PNPO MMAB ARL6IP5 PPP2R5D ITGA1 UBAC1 NIP7 PTBP3 NDUFA10 TARS2 UBE2T ACAP2 PFKP TMEM65 HAT1 PLS3 IL18 ARPP19 RPL19 MORF4L1 CMBL YWHAH PEX11B LANCL1 NDUFA5 SPECC1 RAB8A ZC3H13 USP7 IFIT5 PPM1G HARS1 PSMC6 HNRNPH2 ABHD10 P4HB CCNH GINS1 SLC3A2 VAPA VARS1 RPL30 ATP6V1D PMPCA MBNL1 RPS5 DRAP1 TAX1BP3 PSMG1 PNN CMTR1 CLGN RECQL MAPRE1 RELA AFF4 LMO7 PM20D2 AGL GAK SMC1A AP3D1 BZW1 NCOA7 G6PD PES1 EIF2B3 NAE1 MED17 VPS28 PSMC1 DLST OGDH STAMBP B2M PKP3 PPIB RNF213 BAG4 PSIP1 PCMT1 PGRMC2 EIF5B NEK9 HMGN2 MTAP ITPR1 RPL13 RAB14 SHMT2 EZR ZMPSTE24 PRXL2A ARRB1 SUB1 VAV2 ATP5F1D SIN3B MRPL46 PPP1R7 TUBB6 SMARCB1 POLDIP3 ALDH7A1 NDUFS6 MPRIP USP47 DBI CHTOP RPL37A HK2 TECR INTS1 SOD1 OPA3 RPL28 NDRG1 TCP1 SRRM1 NUP214 MTO1 POR CDA DKC1 CASP7 FLNC BZW2 TMOD3 SRI DHX16 IQGAP1 DAP3 SNX6 STAT1 MCU EIF2A PSME3 CMPK1 NCOR2 ZC3H4 DHTKD1 HPF1 NADK2 PCNA CCT4 SPTLC1 PHC2 USO1 S100A13 NOL9 HCCS AKAP1 USP48 WDR4 PFDN6 TBCA RPL10A BUD31 TSNAX WDR36 DPYSL2 RCC1 IDH3A ASH2L EIF2S3 FTSJ3 BASP1 ATG7 PRKAR1A MYDGF CDC37 BROX GMPPA UQCC2 SREK1 MRPS15 SNRPD3 HADHB HSD17B10 ATP6V1H PSMA1 PCBD1 EIF5 LGALS1 CALD1 CEP44 OXCT1 MED11 CKAP4 CBS FLOT2 MRPL22 ALDH9A1 RNF114 PHB2 RBM4 DFFB KHDRBS1 GOLIM4 ANKRD54 NDUFS3 HOOK3 CKS1B PANK4 PRMT7 USP36 DCPH1 KPNA1 COX4I1 NRDC PTK7 PIK3R4 ATG5 ISYNA1 DUSP3 FASTKD4 EIF4G2 MRPL53 HSPE1 SPR EIF2D ACSL4 RPN1 HNRNPA3 COA7 WWC1 RANGAP1 USP10 PIN4 SHMT1 RSU1 CLIC1 TAGLN2 OTUB1 NNT CSTF3 EIF1 CHMP5 ELMO2 UPF2 RPS7 PREB PRPSAP1 TMA7 AIFM1 RTF2 HNRNPH3 ITGB4 PPIL4 RABGGTB GGPS1 BAZ1A GPX8 ACSS1 PRRC2C THOC2 GSPT1 MRPL20 OCIAD1 THNSL1 VAT1 SUPT6H USP34 PAICS DDX18 GYS1 LGMN HMGN1 GTF2E2 KRR1 TOMM70 CNP RNMT BCL10 TRIP13 PSMB6 MRPL50 SERPINH1 DUSP12 TSR1 ATAD3B CSTB PHPT1 GAR1 MRE11 EPPK1 ISCU VTA1 AARS1 TCOF1 PSMC5 BCAP31 PSME1 SGTA MPHOSPH10 RBM28 NELFA FABP5 VASP NDUFA12 RPN2 PUF60 SEPHS1 CYB5R3 COG6 MYOF TIMM9 RLIG1 BAG1 CLTB CCPG1 PAK2 ARL8B RBM22 ADK NUP62 PNPLA6 FKBP3 SCARB2 NIBAN1 ZC3H11A DNTTIP2 NSUN5 ACSL1 PSMD7 RPS19BP1 ATP5PB ARL3 EIF3E M6PR TRAP1 NASP CETN2 TIPIN MCM2 EEF1D PDIA6 PWP2 RPS27A FLNB GPC1 IARS1 OXA1L THEM4 NMT1 NSA2 CTNNA1 DDB2 RPL11 EPRS1 EIF3D GPS1 EXOSC2 SCYL1 RAD50 RP2 PLEC TMEM43 STMN1 RTCB YWHAG MACROH2A1 IGBP1 PNP LMNA ZNF740 UQCRB TRIP10 PDCD5 MRPS21 PPP6C ELOA SH3BGRL NDUFB3 METAP2 BRD4 YWHAB MRTO4 PRPSAP2 ATP7A GNAI3 PUM2 RBMX NCBP2 PSMA6 CAPZA2 RPL18A NACA MAP2K2 CSRP1 YWHAQ DDX54 BTAF1 IPO5 LGALS3 DHX57 TOE1 DDX3X NANS UBTF GLUD1 CAB39 COLGALT1 RNASEL DNAJC2 NTMT1 NNMT YWHAZ NOC2L RPS19 GNL3 DYNLRB1 COPS4 SSU72 LMBRD2 ZNF318 CHRAC1 AHCYL2 EML4 ELAC2 THOC5 MRPL58 RPRD1B CDC42 IGF2R EGFR NSDHL PIK3C2A CPT1A ATL3 NIBAN2 NOLC1 SLC16A3 GTPBP4 BDH2 VDAC3 POGLUT2 HDAC2 ZMYM4 ISG15 ELOC POLR2A UBR4 SELENBP1 ALDH18A1 AKAP8L HSPH1 IMPACT HSPA4 CDC16 TOMM40 PICALM ARFGAP1 PRDX6 AATF SND1 HMGCS1 LRRFIP2 CHMP1A MRGBP ALDH2 BPHL NAP1L1 CARMIL1 SLFN11 PURA HARS2 PSMA2 PITPNB FAR1 TUBA4A EEFSEC NIPSNAP2 LRRC8A COPS6 RNPEP VIM SERPINB5 CBR4 TRIR RPL7 PIR EIF3H COXFA4 SGPL1 CNPY3 HTATIP2 PTDSS1 MIF SNRPD2 AHCTF1 HADHA TPD52L2 SUZ12 EEF1A2 SRSF10 MAP2K4 STAU2 CCNL1 PCYOX1 HNRNPU TBC1D24 AIMP1 SF3B3 LRRC59 GOT1 GTF2F2 RNGTT DDX27 UBAP2 GOLGA4 RPL27A NDUFV3 SPCS2 B4GALT1 PYCR1 NHLRC2 SLC25A1 FMNL1 PNPLA8 GSS UPF1 RPP25 PDHX NHERF1 NES PPP5C H2BC3 SMU1 NBN CHORDC1 UROS EPCAM HEBP1 COIL KDM1A ATAD1 POLR2B RRAS RPS12 CUL5 SUPT16H GDAP2 TKT RPP38 NOC3L HNRNPL FDXR EXOC1 PRDX2 CISD3 SRSF6 EIF3G TASOR DSG2 GBE1 CDC27 LMNB2 TRIM33 CD9 NPC2 GTF2E1 APEX1 RPS15A NAA25 TJP1 PPIA FARSB ALPP TNPO2 SMYD5 SAP30 GFUS STXBP3 MRPL37 TTC27 HNRNPA0 RPL14 ACAA2 EIF3L TPM4 GMDS PECR CASK PSMB2 WDR33 SLC12A7 DDX1 PFDN5 UBQLN1 HMGB1 IARS2 KHSRP MED14 UGP2 UBE2G2 ALDOC CHMP2B TSFM CPS1 GEMIN4 SLC25A3 SNRPB2 NQO2 GAPVD1 KIF21A KYNU SEC31A ACSL3 NCAPD2 PAFAH1B2 PPP6R3 ENAH CCDC47 AGO3 PRKACA SUN1 PTGR1 PPA2 PPP1R21 CCDC93 OSBP TRAPPC13 TMEM165 RAN XPO1 PDS5B ALDH5A1 AP2M1 COX7A2L AIMP2 MRPL45 THOC1 GLO1 GEMIN5 SF3A2 ACTR8 DIS3 ADAM17 COPA PUS7 DNAJA3 CSDE1 RAB3GAP2 GDA PACSIN2 FTL SNX5 RPL6 ACADVL TSN TXNDC9 NDUFA6 NCOA2 KRI1 ASNS RPL23A PSMD14 RPS29 RBBP7 IWS1 GLMN CIAO1 RPRD1A PDXDC1 CINP RANBP3 RHOG RPL38 MTHFD1L PGD ISCA1 PKN1 SRFBP1 IK ECHS1 HNRNPC MRPS9 MECP2 IKBKG HTATSF1 NDUFA7 MTIF2 H4C1 DSP RCL1 RBM17 ATG3 WDR82 AK1 S100A10 DNAJC5 S100A2 S100A4 VPS4B CENPF RAC3 STOML2 CCAR1 MAGED2 RPSA ANXA5 NUDT5 CANX MAN2A1 USP16 PSMA4 COX5B RPS9 LYAR PTER LSM12 H2BC18 NUDT21 ECHDC1 ETS2 DNAJA2 EEA1 SUPV3L1 ERGIC3 NOL7 PLEKHA2 DDX5 DNPEP CTSZ CYCS WDHD1 PSPH ERAL1 HNRNPM EPB41 NUP37 KAT8 SRSF5 NIT2 NUP107 MARCKSL1 RPS15 REEP5 RNPS1 SPTBN1 IRAK4 RPL21 PRKRA COX6B1 BOP1 ALDH1A3 HAUS3 GLRX3 CENPU ANXA2 MYO6 RPL18 VWA8 ARHGEF1 CYB5R1 FIS1 HGS TIMM8A MRPS23 VPS26A ATOX1 POT1 IGF2BP1 DDX52 PTMS CARS1 PDCD11 MRPL15 LRPPRC BCAS2 MRPL41 PGM2L1 MRPL1 NUP58 PTP4A1 TRNT1 RPL36 PLCD3 NT5DC1 CCDC50 GRIPAP1 CPT2 PTRHD1 AGTPBP1 KPNA6 FBL MTMR6 MCCC2 AKAP8 GART AGAP3 SIRT1 HEXB NIPBL PTPN2 TBP SPTY2D1 CCDC127 UBE2R2 CCT6A PPP4R3A ITGA6 HSPA4L ACTN4 VDAC2 SLC4A1AP GLTP CS LSM5 MAP7D2 RCN1 PPAT WDR26 NUDT12 WDR91 SRP72 ACSS2 DCUN1D5 CUL1 COG3 MRPL39 BAG2 COPG1 ATRX DENR TTC1 BRD1 CYB5A PSMC3IP MRPS11 MVP XRCC5 RUVBL2 MRPS2 PDLIM7 PPP2CA SH3GL1 DPY30 SMAP1 TFB2M RPS24 SF1 DNAJC21 PSMD5 MIA2 RPS28 UBA3 CLIC4 GCDH PRPF40A PSMB4 NQO1 XAB2 SLC7A5

Column: 41467_2019_9024_MOESM6_ESM.xlsx-Fig_2e-Unnamed_13; 41467_2019_9024_MOESM6_ESM.xlsx-Fig_2e-Unnamed_20
Caption: the PRIDE40 partner repository with the dataset identifier PXD009994. The source data underlying Figs. **1a**  Source Data
Genes (203): CDC5L DBI EPB41 CCT3 HMGN5 SMC3 PRDX2 RPL10A HERC1 ATXN2L NDUFA5 RALY PRKAR1A TAX1BP1 UBP1 NFKB1 ADISSP FAU SET AP1B1 PTMS SUPT16H PCNP AIMP1 ZNF749 SRP14 PMFBP1 SWI5 NOP53 EEF1G ZNF766 PPWD1 RSF1 MED1 MYH14 TPR PRDX1 HNRNPL PKN2 TLE4 SPTAN1 CASD1 LIMA1 RPS4X EEF1A2 MEAF6 KRT18 HEXD LDHA ZNF710 AHCY CPS1 PLCH1 SIPA1L1 HNRNPA1 RAN RPS20 NAA30 RGS5 NUCKS1 ANKRD17 SORD HSPA9 SFI1 WARS1 VPS35L RPL3 H1-4 ARPC2 HSPB1 DENND5B ZNF366 DAPK2 CREBBP TAGLN2 GDI2 STK33 ERC1 SP4 RPS15 CFAP141 IMPDH2 NOP2 POLR2A NUDT21 NPM1 ENSA SAP18 IPO7 HSP90AB1 HNRNPA1L2 AHNAK KIF18A CCDC88B DNAI3 FASN KDM1A KIF4B MMACHC EMX1 TMED1 UBTF MYOF ATP5IF1 HMGB2 CAST GOT2 H2BC18 DPYSL2 ANKRD1 DMPK TCOF1 CANX BASP1 DAP NUCLEOLIN TSR1 FUS PRPF40A HOOK1 ACIN1 EPB41L2 ENO1 EEF1B2 GAPDH CMC2 ATP5F1B SON DNAH8 EZH1 HNRNPA2B1 RPLP2 HMGCL RIPK4 TRNT1 MIS12 TRIM4 GYPB HSP90AA1 DYNC1LI1 SYNM KDM3B RPL24 LMNB1 PSAT1 LYVE1 CSNK2A2 HNRNPD CAB39L VCP SLC25A5 MAGEB2 RGS4 LDHB XRCC5 PPIA ZYX KMT2B TPI1 CUL4B DAB2 ENO2 H3-4 ZFYVE19 HINT1 SNW1 HNRNPR SART1 H1-1 HSD17B10 SERBP1 PCLAF RALGAPA1 PDE4D TUFM PTK2 PDS5A TKT GNPNAT1 INTS4 UTP15 CCDC85C NEURL4 SFPQ PARP3 HMGB1 LARP4B MAGI1 PRICKLE1 MLPH ATRIP TRIM33 LEPR RPS7 MRPS23 TMEM131 REEP5 ACADM TNNI2 NAA50 CFL1 NDUFA13 CKB

Column: 41467_2019_9024_MOESM6_ESM.xlsx-Fig_2e-Unnamed_40
Caption: the PRIDE40 partner repository with the dataset identifier PXD009994. The source data underlying Figs. **1a**  Source Data
Genes (19): FAU SLC25A5 NUCLEOLIN RPS20 CKB NUDT21 NPM1 GAPDH HNRNPA2B1 INTS4 PTMS KDM1A HNRNPR NAA50 HNRNPA1 H1-4 ENO1 HMGCL RPL24

Column: 41467_2019_9024_MOESM6_ESM.xlsx-Fig_3c-Unnamed_1
Caption: the PRIDE40 partner repository with the dataset identifier PXD009994. The source data underlying Figs. **1a**  Source Data
Genes (1902): C2orf72 KLLN DIMT1 GTF2E1 PARK7 SMAD6 THSD4 LRRN4 ZNF114 C14orf39 RPS6KA6 HMGB2 CATSPERG TAF1B PPARG ZGPAT CDK5 NUP188 C11orf68 MRFAP1 AIRIM PAK2 HERC6 C19orf73 ZNF219 LBX2 PDE1B PUS1 TOP1 PEG10 CFAP20DC TSSK3 PPARGC1B UEVLD NUSAP1 ENPP2 FDXACB1 ARFIP2 DUSP2 EID3 POLE4 TAF10 ZNF740 SCAND1 TMEM38A SERPINB8 PARP1 ZNF184 LEUTX PSORS1C1 ZNF625 METTL21A LRRN3 RABL6 EPGN DPP10 BYSL TM7SF3 GZF1 GTF2B DST POC5 CAMTA2 MNX1 MEAK7 HELLS NFATC2IP C2CD2L ATXN1 POP5 KIN HGD RNF41 RCOR3 RRP7A TSNARE1 DHRS1 PARP12 RPP25L DHX9 LANCL2 ZNF182 RPP30 NFE2L1 MED31 HMGN5 HSD17B6 ALKBH2 IRX6 KMT5A ATRIP TTC14 OARD1 ZNF444 SLC23A3 SMC2 DYRK1B BNC2 AMMECR1L MKRN1 THAP6 ACAT2 C1S HMCES DFFB FANCA CCDC117 BRWD1 UTP11 CERS4 HMX3 SCAPER MYL12B MOCS2 DDX41 OTUB1 KATNBL1 HOXD4 CTSV TBC1D8 MXD3 PIK3C2A SRFBP1 C5orf24 FAM133A OTUD5 SS18L2 MAFB IGHMBP2 PPP2R1B ANKRD37 SSPN EIF2AK1 PUS3 PTGR3 MRTO4 SH3PXD2B PGC KLHL41 BORA PPIL3 OSCAR C2orf81 PSMD11 CRIPT TGDS SCML1 ATXN7L1 ZBTB46 PITX2 MEA1 EP400 CENATAC ERI2 ARL14EP PLAC8L1 DHRS2 FBXO11 HMGA2 EIF3L DUX4 ZNF668 TSLIG3C INTS5 C14orf93 MYBL1 FAM114A1 TRABD MIS18A FBXO41 VGLL4 SLC7A10 GNAI3 C8orf34 JADE3 TSPYL1 APEX2 RTL4 HNRNPLL CDK1 TBC1D9B C9orf152 NSUN2 NOX4 E2F6 ITGB4 ZNF696 RGS10 MPHOSPH9 CDK15 XPC SENP1 ABCG5 FAM111B SPATA2 CDCA7L CERCAM RCBTB2 IP6K2 PRRT3 ZC3HC1 ZNF814 PYM1 GSC SF3B3 ARMC2 KLF6 FICD DNAL4 SMARCA5 ZNF223 PARM1 ZNF77 SALL2 NUB1 HDAC8 ZKSCAN8 ABTB2 GRHL1 CHMP1B LENG1 ST6GALNAC4 EGR3 GNAL LRATD1 DENND4B TNNI1 GNAI1 NUDT16 MDM4 NDRG4 ITPRID2 PRORP PDGFRA TXNRD1 RXRB CPA5 TRMT9B CBX5 PES1 FRMD8 HESX1 HOXB6 TSEN15 SP5 ABHD3 TOPBP1 STEEP1 PTOV1 COL12A1 TMEM175 TRMT112 LRRC27 ZNF557 ORC6 HAND1 ZEB2 NRXN2 FAM131A BTBD10 ZNF518B UBFD1 EMG1 SLC35E2B PPM1E ARK2C ZNF71 ZFP1 XDH SMIM20 VWA3B PSD3 BACH1 MBIP C2orf68 ZNF142 ZNF232 SMNDC1 PSMC4 NARF ADH4 FAM199X RIMBP2 CAMK2N2 ATF7 ANKAR COLGALT2 BAALC DDX21 NEK2 ATF3 PTMA SNAPC3 CBX6 TRIM72 HMGCS1 LIMD1 POLM ZNF85 COPRS SEC24B ATP6V1A DARS2 NDP ZNF691 HMGB3 ZNF404 PDZRN3 PSEN1 ANKRD22 PSMG2 ZDHHC16 ZFHX2 SLC5A11 TYW1B ZNF276 GEMIN2 KCNH3 SPINK13 SLBP GNL3L APEX1 GLDC LRRC28 FBRSL1 NDOR1 INTS7 GUF1 LONRF2 LRIG2 ZNF90 SDHAF4 NOL3 ZRANB3 NUCLEOLIN KANSL3 CSTA VGLL1 SLC6A17 KRT34 FBXL17 PAQR6 ARL3 CHMP7 AHDC1 TMEM37 ACBD4 ZNF526 UPK3B RGN COPS3 SOX8 RORB ZNF524 PPP1R11 CBX1 SLC35B1 ZKSCAN1 PTMS ZNF587B DLX5 DPH2 CBLN3 USP34 CHD2 HIC2 PCP4 NMD3 ACSL1 E2F5 RBM45 SPAG7 ARNT KIAA1586 NIP7 POLD3 LRMDA REXO4 DEK ORC4 DR1 OGDHL EDARADD ZNF292 NFIC CREBRF EDF1 ZNF429 MAGEC2 ZNF793 PACSIN1 GSK3B BMS1 PPA2 LHX9 ITGA9 ABHD14B LURAP1L ATG10 CSRNP3 TSFM RNPEPL1 LARP1 CCDC59 GPRC5B TBXT CREBZF XAF1 GALE GTF3C3 TAF1A GTF3C1 FRMD4A CDT1 JRK NUF2 EDN1 BPNT2 UXT ZNF16 ZNF280C UBE2L3 CPED1 TXNL4A UBE2T WDR74 DRC10 DBF4B MYL12A TXN LDOC1 FKBP14 PLA2G2A SAP30L ADAM32 ZNF768 CDPF1 PSME2 TAF8 COL9A2 ZNF594 UPF3A UBE2M ITGA2 S100A2 PNKP PCGF2 PCDHB6 LMCD1 ERICH1 AKR1C3 HMGA1 TWIST2 HES6 C19orf33 HJURP NAGK DHX40 RMC1 CASP6 STX2 GTF3C4 KDM4B FOXD4L1 UBE2QL1 SEMA4F LRP4 OAF ELMOD2 ZBTB33 DCLK1 DHX34 MAN1C1 ARMCX6 PDE1C MACROH2A1 LIN28B POGLUT2 DCAF13 EAPP LSM2 MPO ADGRD1 NUP42 NSUN5 ZBTB43 GSTO2 CAPN5 POU3F3 DHX35 CNOT2 NCAPH ASB13 C2orf42 PIN4 MLH3 TMEM178A PSMD12 SURF2 POLE PPID UBR3 DCUN1D4 CLDN23 HDDC2 THY1 RNF182 CENPN GLI2 MTHFSD CCDC61 LSG1 ABHD4 HINFP MCM10 RRP8 REPIN1 LTBP2 SFSWAP VSIG10L SPDEF HEATR3 PROSER1 DHX38 ZNF471 C1QTNF1 RUFY1 C1orf174 FAM78A TUSC1 KIF2B MIXL1 SESN1 LHFPL4 NACAD RIOX2 SRPK1 SNAPC5 KBTBD4 DPY19L2 IP6K1 DENND4A GADD45G POLR1G HMGB1 HLF GRB2 SP8 GPALPP1 MAP3K9 ZNF14 SRP14 BUD31 NFIB TSKU DLG3 EXOSC9 SNRK EIPR1 CRPPA PRELID3B ZNF622 THAP5 RARA DEPP1 CPN1 TNPO2 SAMD15 NMB TTF1 ZSCAN26 MOB1A SYCE2 POLE3 CCDC138 RFX7 RADIL INKA2 ORAI2 FBLL1 FKRP FAF1 GPATCH4 HMGN2 ARHGAP36 MTRFR SERF2 ZNF879 EWSR1 SETBP1 MED19 MYCN KCNC1 FAM111A IGSF23 BEND7 EXOSC5 CRAMP1 FBXO4 IFT70A MYL5 NPDC1 SANBR SREK1IP1 POLR1F CA12 OVOL1 KMT2D ZNF451 DRC11 RMP64 GALNT16 PTPN6 VSTM4 RIN1 SHARPIN FSBP SH3YL1 XPO7 ARMCX1 DEGS2 LACTB2 PIGR TGS1 EFCAB7 RPS6KA4 ZSWIM9 PELI1 DIPK1B MLXIPL ALG14 FBXO7 ELP2 ZNF556 ZBTB41 SCNM1 DNAL1 ZNF497 STK26 DCAKD PSEN2 TSNAXIP1 ZNF181 ESRRG DOHH ICAM3 ARAF ZNF629 FOXD4L6 BABAM1 UCK1 FANCD2 NMRAL1 PURB MED27 PHF2 CERS6 ZNF133 TULP3 KIAA1143 MROH8 FOXO3 FLI1 PLEKHA2 PHF8 BLM ECT2 ADAT3 MLLT6 PRRG2 MKI67 KDM1B RNF111 DAXX CKS2 NUFIP1 RAD54L2 SENP3 ARL2 LAMP3 MXRA7 MBD1 NOP14 RAPGEFL1 PLPP7 C15orf40 LPIN1 ZNF763 MBTD1 ATPSCKMT PRDM2 TNFAIP2 HMGN3 ZNF548 ZNF577 SOX21 PHF6 GDE1 AKR1B1 ZNF670 TRMT1 VN1R1 KRR1 NOS1AP PUM1 SMPDL3A POLR3K CDC25A DERA ATOSB FHL3 ZNF684 TAOK2 MGST3 CECR2 RCC1L CIRBP CMSS1 SPATA17 EXOC4 ABHD12B ENTREP2 HOXC4 SHMT1 ROBO2 NPR1 POU3F2 ING3 ZNF414 SIX1 DPH6 MED15 ASB9 CYRIB PRDM1 ANKMY1 NUDT5 ZNF776 MAFF KAT6B MCM3AP FAM32A SPTY2D1 KRABD3 ILF2 CDC73 PRPF38A HSCB THTPA TKFC BET1L DNAJC12 PLEKHG5 HOXA2 SOX18 SCFD2 TSACC RAD51AP1 HEATR5B PPP4C PPIB TMEM177 CHD7 PARP2 JUND RNF8 RITA1 SUPT16H ARRDC1 HOMEZ NFE2L2 MYCL DDX23 ZNF566 BRIP1 CHD6 MORC2 BMP7 COIL VEPH1 RBM18 VWA5B2 UBE2O RRAGC NENF UCK2 FBXL2 ZNF395 SELENOP ZDHHC23 ZBTB24 ANKS6 PCNP POLL TMC5 GPR63 APTX LSM10 NEIL2 NDUFS5 DTWD1 ALDOC AVPI1 CDK14 NUCKS1 TOX PELI2 CUL1 GLI4 SURF6 XRCC4 ZFP91 NLK UGT3A2 NOSIP THAP3 CAMKMT VAX1 METTL1 IGLON5 PPIL6 FAHD1 RBL2 ATE1 SETD5 CT45A9 KLHL35 COBLL1 FOXD4L5 WDR4 ACTR8 FGF5 GYG2 ADAR BACH2 VPS37C MORF4L2 SSRP1 NGDN RASGEF1B COA4 RTP4 ISYNA1 LRRC10B RHOF CHAF1A HIPK2 AKR1C2 AKT2 PHF21B MAP3K6 BEX4 NAA38 H1-10 C20orf96 MYBPH CFAP58 TAF6 FEN1 FOXD4 SETD6 KIF18B MFSD1 CDKN1B TMA7 POLR2H CT45A6 DTL RFNG DDX55 MOAP1 ASXL1 VRK3 LRWD1 HES3 POLR2F ZNF878 ZNF266 RRAS2 ZNF778 POT1 ACADVL FOXD4L3 TMEM183A SLC6A9 INTS3 CCT8 C19orf44 RELT RRP36 RTCA USP45 UBALD1 TMEM260 MICU2 PDCD5 ABCC5 GALNT7 ZNF124 CEACAM19 ZNF195 BEND6 NUDCD3 ZNF324 CEP68 LUC7L2 ESF1 OSTM1 RAI14 ACVR2B RBBP5 CRYL1 KCNK5 DNAJB5 IRAK1 CFAP43 AURKA PKN1 SLC3A2 FOXN3 LHX8 PIERCE2 ZNF782 ZRANB2 GALNT17 ZFP69B ARMCX2 DDX20 NOL7 NUBP2 ARIH1 MRGBP FMC1-LUC7L2 ZNF829 ETNPPL ZNF580 SBDS DOP1A STRA6 LMX1B LRRC75B SAMD14 BUD23 HOXB4 ATRNL1 THAP7 ATP6V1G1 DCK ARSK ZBTB40 MTBP PRR16 HLTF ZYG11A C17orf107 THAP1 DCTN4 DOCK1 MCM8 PALM DKC1 ZNF274 ZNF319 TRO ENSA ENO2 ZNF750 SPC24 GPR161 SOD1 RBM34 ZNF425 PGAM2 FBXO46 SERPINB10 KIF9 PPME1 ZMAT2 TTC3 RIF1 DENND2C ORC5 PHC1 ZNF571 SEMA4A ATXN1L SGTB TNFSF15 PIGO TOP2A PFKFB2 DGKE SPTBN4 NOP9 OPHN1 TXNDC2 GPRIN3 SRSF5 MAPK13 RBM43 SUMO1 CENPH SIRT1 RFX4 PFDN6 HECTD1 C19orf53 EXOSC10 PAXX NAT16 CRY1 GPC5 RNASEH2A FEZF1 MAF1 NHEJ1 USP3 EIF3A PHOX2A FSAF1 CIPC ZFP37 LZTR1 ANKRD1 AKR1C4 FCMR PRKX XRCC3 FAM149A IER5 EMX2 PAPSS1 GET3 PRSS12 ZFAND2B BCDIN3D MOB2 COMMD9 DUSP26 FBXO10 SH3TC1 IRF6 FOXM1 DSN1 HOXA9 EXTL2 C1QTNF6 FBXO36 DNAJB1 ANPEP RHOJ CT45A5 TFF3 NUP85 PAK6 PUS7 TASOR2 ZNF771 METTL9 C1D ZNF692 LENG8 TRIM68 ZNF667 TRMT5 EEFSEC UBD RAC1 VRK1 RGS7 ELAVL1 ATAD1 ZNF593 ITPR2 DDX52 BTF3L4 SPOUT1 RNASEH2C GLOD4 TIGD1 PLPPR5 HMG20A CCDC127 GTF3A AXIN2 ZFP64 MYO5C PTPN4 AGAP2 ZNF445 ERLN CAPN15 FAM124A FXYD1 CD34 MUS81 ZNF791 CAPRIN2 RBMS2 HLA-DPB1 HASPIN BLZF1 ZNF787 TSPAN13 AEN ZNF385A CHD3 CLASRP NSD2 PRDM12 ESRRA ERVMER34-1 TRIM27 NAB2 PLEKHA1 NOP58 FOXQ1 CBFB STN1 SYT17 XIRP1 TMEM201 ZNF106 TCEA1 ZNF780A FAM241B INCENP SIPA1 RLF FOXN4 CXXC1 CDC40 CENPO ASF1A MYNN FAM133B CT45A10 EN2 R3HDM4 SGPP1 PCDHAC1 UTP18 C2CD3 NFX1 DRGX MYL9 BMAL2 ZNF22 H2AC21 ASCC2 UBQLN4 CT45A8 HMGN1 MAD2L1BP EN1 UCHL3 C17orf100 FAM193B ABCB8 CCDC148 DPEP1 TRIP13 NUAK1 ARNT2 ZBTB21 GIPC2 CLCA2 NFKBIE SOCS4 TFDP2 TMEM126A TNFRSF13C BOLA2 CGGBP1 ZNF213 FAM171B MAGED2 ANKRD36 ELAC1 RPS19BP1 SIRT2 ZSCAN16 NRIP1 PRR19 DCDC2 ZNF239 DOLK NAPRT CENPP KCNMB3 ITPKB IPMK FBXL6 NPM2 RPF2 TAL1 ZNF354A HS6ST3 ZNF334 TMOD2 CAPS2 SNAI1 SPOCK3 RGL3 CT45A1 ZZZ3 BMI1 SMIM18 CHD4 USP20 MACIR ZNF780B TET1 CCDC82 SCAI RHEBL1 TRMT6 MRPL44 PPP2R3C BIRC2 CSNK1D ZNF224 MPND ACYP1 PYCARD BCOR DDX11 FPR1 PPP1CB ZMAT4 TRIM36 GTF2F1 ZNF207 ANKRD13D EFNA4 KAT2B PTBP3 FAM117B TIMELESS CAPG CCDC86 RAE1 HOXB5 SKP1 DLK2 RFX6 RBM22 MYPN NRSN1 PSMB1 ISG20 MACROD2 KCND1 TIFA SUPT4H1 JAZF1 MAZ ZNF358 CD72 CMPK1 C11orf96 DCUN1D5 NAE1 ZNF652 DDX51 DUSP12 FOSL2 CCDC198 ZNF92 ZNF630 MOB1B IPO8 PTPRA RBFOX1 C12orf60 MAD1L1 PRDM5 FOXL2 CT45A3 PHF10 KIAA1217 MBLAC2 FGD3 PRICKLE3 RRP15 RP9 SAGE1 LRRC58 NFRKB CABYR MAP3K12 NKRF GRWD1 CDK4 ID4 CCDC175 PSMA4 MROH6 ARHGAP17 CAPS USP42 ZNF597 ACP1 KPNA1 AJUBA ZNF680 KATNA1 METTL17 SACK1F CDS1 ATP6V1B1 RNF220 POLQ LRIF1 CEP83 TCOF1 BEGAIN MYRIP KBTBD2 TRIM11 NUDT19 IQGAP3 GSTZ1 INTS15 RPUSD1 DCAF1 PSMG4 CIMIP2C PDGFRL COMMD4 SLF2 CHLSN PNO1 ZIC4 MED13 CHRM1 ZNF689 EMC6 JPH1 GALNT14 WDR55 FEM1A NSA2 ZNF579 LSM11 RXRA NR4A1 RAN TLE4 MEIOB ZNF627 TRIB3 GCLC ZNF322 NUAK2 SEC31B SYCE3 OSR2 PMM2 EXOC3L2 TRAPPC13 AQP3 FLYWCH2 GGT7 OSBP CLDND1 DEAF1 MIMS1 MAP3K14 TRMT1L WDR3 SNX30 ZFYVE28 GORAB FES JARID2 SLC25A43 CDK12 UPP2 MED21 ANKRD49 GIPC1 MANBAL RGCC ZBTB42 SELENOH RECQL4 ANKRD7 SNX10 PARG LUC7L RTF1 TIMMDC1 KIF26A KIF2A RNASEH2B LRP10 ACSL5 CSPG4 EXOSC2 STYK1 TUT1 ABCG2 IPO11 FAM76A ARFIP1 ZBTB37 GEMIN7 CRIP2 PBDC1 INO80B MNMIP1 L3MBTL1 SOX15 ARHGAP8 DDA1 SALL1 DEPDC7 MED13L PKMYT1 FGF7 YAP1 PRPF31 RAD51C NCOA5 BEND4 BRD10 MYEOV IRX2 ARHGAP27 COMMD3-BMI1 TIAL1 TESC SNORC ASB7 RPS6KA1 TNFSF4 SUSD3 SETX CAMLG ZNF860 VWA5A CHD1 PCID2 NOC3L PPCS EEF1D SLC25A44 ZFP69 PIMREG VWCE MAP2K6 CBR1 SAPCD2 NOVA1 PLPP4 KPNA4 SRSF8 PAGE1 CFAP20 GAS2 LYSMD1 TMEM35B SLC26A9 FAM3A UBE2R2 SH3BP2 MECP2 ELP6 ZNF418 HIRIP3 LETM2 WDSUB1 NUDT13 SLC2A11 HDAC2 PSMD5 TATDN2 CERS5 MAP3K10 SHTN1 CCDC8 IGSF11 HYCC2 DAPK3 PCDH1 NR6A1 FAM110A SEMA6A HOXD9 NSD1 GDA SPINK4 C8orf82 CPNE3 PDXK SSX2B NPNT SP100 RPS6KA3 ZNF777 DAAM2 FRAT2 PELP1 TLR5 ARID5A SLC30A5 SCAND3 ACOX1 ZNF700 CXXC4 ATXN3 CNBP IMP3 CA13 BIRC7 PLSCR1 ECHDC3 AFF4 FARSB ZNF419 AKT1 GMPPB CT45A7 CKS1B DCUN1D1 MTA3 FBXW10B HINT1 DDX3Y ATF6B DCPH1 ANKRD17 CAPSL DHX36 ZNF653 L3MBTL3 CASKIN1 ECE2 SMAD2 CRADD TRIP11 NR2C1 USP35 GFPT1 FOXN2 CADM4 FOXD4L4 CCDC88C NALF1 GRAMD1B OSCP1 CT45A2 IL18 PEA15 INPP4A RECQL5 CCDC171 PRR36 STAG1 CD33 KRTCAP3 POLR2K ENOX2 TLR2 ATG2A STK33 CENPA TYW1 CREB5 ANXA10 XAB2 NF2 UBE2N POLD4 SUZ12 RUNX3 MTCL3 DEPDC1 PPP1R1C ZNF546 ZNF575 SMIM13 HOXD13 DDX54 E2F8 HOXB2 ZNF518A TRDMT1 MTREX RSPH4A THYN1 ZGLP1 DBF4 GRK3 MPHOSPH8 XPA SPCS2 SHF CNTNAP5 CHRM4 PCSK7 CCDC83 TSEN34 MBD5 EEF1E1 TMEM255A WDR45B PSTPIP2 SEC14L2 ERCC6 ANKRD36B ECPAS MORN1 GPR34 FASTKD3 DCAF6 TNNT1 CCDC122 FOXJ2 SDAD1 ZNF623 NOL12 OLFM1 NOL6 GPRC5C TEN1 MEGF9 SUB1 PRMT5 CEBPZ C1orf52 TECPR2 TNNT2 TMEM62 ZNF148 WDR41 IL13RA2 GTF2F2 ST6GALNAC6 ZNF383 RGS12 PIP5K1B HEBP1 ZNF440 ZNF256 TAF13 GLB1L2 SLC16A9 BOP1 LDB2 SPRED1 RNF121 ZNF512 NUPR1 ZNF784 NUP214 PRRX1 STX3 SPANXN2 NEFH GOLGA3 AEBP2 DDX3X GPATCH11 TIPIN S100B KDM5B DRICH1 ZNF69 FAM204A USB1 ADPRH MYOZ2 AP5B1 CCDC38 CACNA2D3 MZF1 RPAIN MYB NBEA ARHGAP29 DNTTIP1 PCDH10 POMK NOC4L SPANXN3 USP37 POLR1A SLC37A1 MDN1 CYTH1 ZNF439 UBLCP1 ST6GAL2 ZNF552 NRG2 S100A13 PCYT1A LSM3 IFI16 LYAR MKNK2 MUTYH ZNF654 NLE1 SUFU SMDT1 RBM20 NCAPD2 ZSCAN25 ZFP41 EFR3B KMT5B CLNS1A PIK3AP1 CLEC16A TEAD1 SIMC1 XRN2 JPT1 XPO6 BCL11B HOXB3 RAB8A PSMB5 MBD6 DTX3 PTPN11 PELI3 GON7 GATAD1 RBIS ERMP1 MSANTD4 ORC1 SKP2 LONP1 PRR22 NIN IER5L PAAF1 MAGOH DIPK1A ANKRD36C H1-2 TBL1X TEX2 NOL4 RALGDS UACA SERINC5 FYRD1 FAM76B ALPK3 MDM2 LONRF3 RFC1 POLR1E ZBTB14 SORCS2 RPUSD3 SEL1L3 DIP2A SPOCD1 ZNF362 CSNK1E SPIRE2 RTF2 SP110 IRX4 ZNF10 NAALAD2 SSX1 ZBED5 ZNF346 TSR2 CBX3 PLXNA1 RRP9 FIZ1 COA7 NAF1 DUSP11 RPRD1A PSMC3 CACHD1 ETV3 CREM CCDC106 NPM1 GPC2 C9orf85 DDX59 BUD13 UPF3B TLK1 IRAG2 ESCO2 ZCCHC2 CFLAR BBOF1 MPHOSPH6 GSS KCTD13 DEDD SLC30A3 ZNF461 SOS1 TDP1 RSL24D1 OGFOD1 RYK SYNGAP1 KLF16 EPHB2 GATA6 TCEAL7 MAPK7 CENPU PJA1 TBC1D2 PURG SLF1 PNRC1 GIN1 GPR137 ZCCHC10 SRPK2 ZNF212 MATCAP2 TOP2B DLX1 DPPA2 RBM42 EPB41L2 CHRAC1 SRSF2 SGF29 PHC3 HSF2BP GFM1 SYTL2 DIS3 TOX4 TNRC6C ADAMTS17 TMEM223 PLA2G4F ZNF773 UFSP2 SMAD1 LRRK2 CDKL2 BOLA2B TICAM1 CCDC3 TERB2 ZNF423 AFG2B RASSF4 CDK8 PDCL3 ZNF865 PDHX MXI1 DOC2A ALDH1A3 NPY1R GSTCD NSMCE2 METTL22 CAMK1D SLC25A36 H1-0 SPATA24 CHMP2A PCTP ESR1 FAM229B NET1 GAR1 NFAT5 ZNF24 RCC1 HMGN4 UBR7 SNAI2 RCOR2 SRF POLR3F PRMT6 KDM2A POLR1C MESP1 ZNF677 OXNAD1 CNP NKIRAS2 STK35 PPARA TRMT2A
